Paper: PMC12677198
Gene lists read by software from the paper's tables and supplementary files (Rummagene). Names were converted to human gene symbols, whatever the organism studied; row order is not kept.

Column: 1678-7757-jaos-33-e20250396.nxml-Table_2-Unnamed_4
Genes (17): AADAC, ADGRG7, C6orf15, CCER2, DCT, DEFB4A, HTR3A, KRT1, KRT10, KRT2, NEFL, NOS1, PIK3C2G, PLA2G4D, SLURP1, STAC2, TYRP1
